Paper: PMC9798727
Source: Rummagene, which extracts columns of genes from supplementary tables. Genes are given as human symbols even where the study used another organism, and not in the table's order.

Column: 13058_2022_Article_1596.nxml--Substrates
Caption: SRC-interacting RTKs include EGFR, vEGFR, PDGFR, FGFR and others [44] (Fig. 3 and Table **1**)  SRC kinase-mediated signaling transductions in BCHER family proteinsTGFβR IIE-cadherinTraskCDCP1FAKPaxillinTensin-3TKS5CAV-1LPPp190RhoGAPPTENVPS34AKTSGK1LATS1CDH1ADAM15BLDHALipin-1STATsSTAT3YAP1 and β-cateninYAP1β-cateninNF-κB p65ETS1ERARp27Sam68
Genes (17): AKT1, AR, ARHGAP35, CDCP1, CDH1, ETS1, KHDRBS1, LATS1, LDHA, LPP, PIK3C3, PTEN, PTK2, SGK1, SH3PXD2A, STAT3, YAP1
